Paper: PMC4117641
Source: Rummagene, which extracts columns of genes from supplementary tables. Genes are given as human symbols even where the study used another organism, and not in the table's order.

Column: pone.0102985.s007.docx-0-Human_orthologue
Caption: published modifier screens of human neurodegenerative disorders (modelling polyglutamine [22] [Table S2a], tau [23] **Table S2b**)  Worm RNAi modifiers for screens of various disease models. The genes that modified fly phenotypes when targeted with RNAi are listed for a) polyglutamine, b) tau and c) α-synuclein.(DOCX)  Click here for additional data file
Genes (137): AARS1, ACE, ACTB, ADAD1, AFG3L2, ALG2, AP1B1, AP1G1, ARCN1, ATP5F1A, ATP5F1B, ATP5F1D, ATP5PB, ATP6V0A1, ATP6V1A, ATP6V1B1, ATP6V1E1, ATP6V1H, CCT2, CCT4, CCT5, CCT6A, CCT7, CDC5L, CHMP1B, CHMP4B, CNOT1, CRNKL1, CSE1L, DDX39B, DHX8, DUOX1, DYNC1H1, EEF1A1, EEF2, EFTUD2, EIF2S2, EIF2S3, EIF3E, EIF4A1, EIF5, FAH, FARSB, GBF1, GSPT1, GTPBP4, HMGCS1, HSPA8, HSPA9, MPI, NAPA, NBAS, NPAS4, NUTF2, PES1, PLRG1, POLR2A, POLR2B, PREB, PRIM1, PRPF31, PRPF8, PSMA1, PSMA7, PSMB2, PSMB3, PSMB6, PSMB7, PSMB8, PSMD11, PSMD14, PSMD7, PTCH1, PTF1A, RAB1A, RAB5B, RAN, RPL11, RPL13, RPL14, RPL15, RPL17, RPL18, RPL18A, RPL19, RPL21, RPL23, RPL24, RPL35, RPL39, RPL5, RPL6, RPL7, RPL7A, RPL8, RPLP0, RPS10, RPS12, RPS15, RPS16, RPS18, RPS19, RPS2, RPS21, RPS26, RPS3, RPS3A, RPS5, RPSA, SCFD1, SF3A3, SF3B1, SF3B3, SF3B4, SNAP29, SNRNP200, SNRPD1, SNRPD2, SNRPD3, SNRPG, SNRPN, SNU13, SNW1, SPCS1, SPCS3, SREBF1, SUPT16H, TCP1, TFG, TGDS, U2AF1, UBA6, UBD, UQCRB, VCP, VPS4B, XAB2

Column: pone.0102985.s007.docx-1-Human_orthologue
Genes (22): ABHD4, AGTPBP1, AMD1, BTBD2, CHRNA7, CTSE, DLD, DTNA, ERLIN2, FKBP4, GSK3B, HGS, HSPA8, PCNX1, PDSS1, PPP2CA, SCD, SIRT4, SLC8B1, STUB1, TAOK2, UQCRC2

Column: pone.0102985.s007.docx-2-Human_orthologue
Genes (25): ATP6V1H, BEST2, CERS1, CPA2, DERL2, EEF2K, FBP1, GCC1, HGS, ICMT, MCM7, NUDT2, PLA2G7, PPAN, RECQL5, SIRT1, SMG9, SRSF11, TDO2, TRAP1, TSR3, U2AF1, UBE2F, VPS25, YME1L1

Column: pone.0102985.s006.docx-0-ABCA1
Caption: of the worm modifier genes with the 63 genes in the GWAS white+grey zone (**Table S1**)  The 63 human genes in the AD GWAS white+grey zones.(DOCX)  Click here for additional data file
Genes (61): ABCA7, ADCY8, AEN, ANK1, APOC1, APOE, BIN1, CCDC134, CD2AP, CD33, CLU, CLVS1, CNTNAP2, CR1, CUBN, CYP7B1, DBT, DCHS2, DIAPH3, DIP2C, DISC1, DNAH11, EML1, F13A1, FARP1, GAB2, GALNT17, GFRA2, GRIN2B, LRRC39, MGST3, MPP7, MS4A6A, MTHFD1L, NCAM1, NCR2, NDP, NECTIN2, NEDD9, NHSL1, NME9, PAK2, PCDH11X, PITPNC1, POLN, RBFOX1, RORA, RYR2, SLC28A1, SLC44A5, SLC4A1AP, ST3GAL1, STK11, STK24, TENM4, TOMM40, TRMT13, UTS2B, VSNL1, ZNF292, ZNF320
